Paper: PMC8762894
Source: Rummagene, which extracts columns of genes from supplementary tables. Genes are given as human symbols even where the study used another organism, and not in the table's order.

Column: 40104_2021_658_MOESM9_ESM.xlsx-Sheet1-Unnamed_2
Caption: the posterior probability that an eSTR is a potentially causal variant. A total of 4**9**  Additional file 9 Table S3. The 498 FMeSTRs in the F6/F7 population
Genes (418): ABCG1, ABHD17C, ABTB1, ACADS, ACCS, ACO1, ACP5, ADIPOR2, ADNP, ADRA2B, AGBL5, AHCYL1, AK5, AKAP6, AKAP7, ALG12, ANAPC5, ANGPTL6, ANKRD24, APLF, APOC4, ARAP1, ARHGEF7, ARL14EP, ARL8A, ARMC10, ARMH1, ARPC5, ASB5, ASCL3, ATG10, ATP13A5, ATP6V0D2, BCKDK, BCL6B, BCLAF1, BNIP1, BOP1, C14orf39, C18orf32, C2orf15, C3orf85, C5AR2, C6orf163, CA8, CADM4, CALML4, CANT1, CAPG, CARD19, CARS1, CATIP, CD207, CD209, CD3G, CD81, CDC40, CDC45, CDC50A, CDCP2, CDH7, CGRRF1, CHST13, CLASP2, CLDN12, CLDN23, CLEC4F, CLPB, CNIH1, CNTFR, COA6, COX4I1, COX7A2L, COXFA4, CP, CPPED1, CRLS1, CTHRC1, CTNNBIP1, CTSV, CUTA, CYB5R4, CYP4F3, D2HGDH, DARS1, DCAF11, DDAH1, DENND5B, DHDH, DHX33, DIRAS2, DMAC2, DMBX1, DNAJC17, DNAJC19, DNAL4, DNASE2B, DNM1, DOCK9, DRC3, DST, DUOX2, DZIP1, ECI2, ECT2, EIF4EBP3, ELMOD1, EMP3, EPHA1, ERMAP, ESPL1, ETHE1, FAM167B, FAR1, FBLIM1, FCF1, FCSK, FMO5, FPGT, FSD2, FST, GALM, GALP, GATD1, GCNT3, GEMIN5, GGPS1, GNA13, GNAQ, GOLGA5, GORASP1, GPR45, GUK1, HAUS8, HES6, HIPK1, HMGCS2, HNF1A, HNMT, HOMER2, HPS3, HSBP1L1, HSF4, HSPE1, HYAL1, IFIH1, IGFBP7, IKBIP, IL15, IL33, IL36R, INMT, INS, IQCK, IQSEC1, ITGA2B, ITGAE, ITGB2, ITPKA, ITPR2, JAGN1, JKAMP, KCNJ16, KCNJ18, KCNMB3, KDF1, KGD4, KIAA1549L, KIF3B, KMO, KNCN, KPTN, KRTAP3-1, KYAT3, L3HYPDH, LAMB1, LAMC1, LAPTM4B, LDLRAP1, LEPR, LGI2, LIG4, LMO4, LOXHD1, LOXL3, LRP2BP, LRRIQ3, LUM, MAD1L1, MANSC1, MAP10, MAP1LC3A, MCAM, MCCC1, MCM8, MDFIC, MEGF8, MEI1, MFAP1, MIF4GD, MIGA2, MOB3A, MPG, MRI1, MS4A10, MS4A2, MTHFD1, NAA11, NAXE, NBEAL2, NDFIP1, NDUFS5, NEK3, NEK6, NGRN, NKAPD1, NME1, NOS1AP, NPC2, NPSR1, NTN3, NUBPL, NUDT16, NUDT2, NWD2, NYAP1, ODF2L, OLIG3, PALS1, PARP2, PCBD2, PCDHGB5, PCNA, PCP4, PCSK9, PCYOX1, PDE9A, PDHB, PEA15, PEX11A, PEX26, PGLS, PHYH, PIK3R4, PIP4K2B, PKNOX1, PLCXD3, PLCZ1, PLEKHA5, PLEKHA7, PLOD1, PLPP5, PLXNB1, PNPLA6, PNPLA8, POC5, POLR2I, PPFIBP1, PPME1, PPP1R17, PRDX2, PRKCI, PRKD2, PRODH2, PRPH, PRSS56, PRXL2B, PSMD6, PVALB, RAB11B, RAB21, RAB8B, RABAC1, RABGAP1L, RAE1, RAMP2, RANGAP1, RAP2B, RAPGEF1, RARRES2, RARS1, RASL10A, RBBP9, RBM17, RC3H1, RCOR2, RFC3, RHBDL1, RHCG, RHPN1, RIOK1, RNF26, RNF39, RNF44, RPS6KA1, RSL1D1, RTTN, RUNX1T1, S100A13, S100A2, S100A6, S1PR3, SAP130, SAP30L, SCO1, SEC11A, SEC14L1, SEC22C, SELL, SENP2, SERPINE1, SETD6, SEZ6, SGPP2, SKP2, SLC12A8, SLC16A14, SLC22A12, SLC28A3, SLC35E2B, SLC39A8, SLC9C1, SLC9C2, SLCO2B1, SMOC2, SMPD3, SMPD4, SMPDL3B, SNRK, SNRNP35, SNX29, SNX32, SNX33, SPATA6, SPIN1, SPSB2, SRPRB, SSRP1, STK16, STK36, STOML1, STX4, SULT2B1, SYT12, SYT7, TAFA4, TANGO2, TBCK, TCEANC2, TCF4, TDP2, TDRD10, TERF2, TEX264, TIA1, TIAM2, TINAGL1, TIPIN, TM6SF2, TMA16, TMCC2, TMCO4, TMEM106B, TMEM109, TMEM175, TMEM269, TMEM35B, TMEM43, TMEM88, TMEM92, TMEM9B, TOLLIP, TOR1AIP1, TOR3A, TPD52L2, TPRKB, TRIM13, TRMT61B, TRPM6, TSPAN13, TSPAN3, TSTD1, TSTD2, TTYH1, TTYH3, TWSG1, TXK, TXNDC17, TXNRD3, TYR, UBE2J2, UBE2R2, UBXN4, UPP2, USF1, USP16, USP47, VIL1, VSIG10L, VTCN1, WDR19, WDR4, WDR83, WNT9A, WRN, XDH, XKR9, XPO5, YWHAB, YWHAG, ZBTB47, ZFHX2, ZNF318, ZNF382, ZNF445, ZNF470, ZNF831, ZSWIM7

Column: 40104_2021_658_MOESM14_ESM.xlsx-Sheet1-Unnamed_2
Caption: physically colocalized with at least one type of epigenetic peak (Fig. 5, Additional file **14**)  Additional file 14 Table S4. STRs linked with GWAS SNPs are located in epigenetic peaks
Genes (17): C3orf85, CANT1, CLPB, COX7A2L, DHDH, LOXL3, MEI1, MOB3A, PGLS, PLOD1, PRODH2, PSMD6, RIOK1, SEC11A, SEZ6, TANGO2, TXNDC17

Column: 40104_2021_Article_658.nxml--Gene
Caption: found that eSTRs were the lead variants for 164 genes in F6 individuals and **2**  Lead eVariants are STR variation in both two populationTop STRABTB1ASB5NDUFS5MPGCARD19KNJ18RTTNIL33BCKDKRAB4BSNX33ARPC5
Genes (11): ABTB1, ARPC5, ASB5, BCKDK, CARD19, IL33, MPG, NDUFS5, RAB4B, RTTN, SNX33
